Gene lists read by software from the paper's tables and supplementary files (Rummagene). Names were converted to human gene symbols, whatever the organism studied; row order is not kept.

Genes (5): ATP5F1B, LDHA, MDH2, MTR, SDS
Column: PD2018-3464578.nxml--Gene
Caption: candidates were obtained through screening their biological characteristics and clinical application. As shown in **Table 2**  Thirty-one drug candidates for differential gene prediction (drug-gene connection table)MDH2MTRASNS, GLUD1, GOT1NDUFA10, NDUFA7, NDUFA9, NDUFB5, NDUFS1, NDUFV2LDHAGOT1, SDSATP5BSDS

Paper: PMC6189653
